Paper: PMC1616962
Source: Rummagene, which extracts columns of genes from supplementary tables. Genes are given as human symbols even where the study used another organism, and not in the table's order.

Column: gkl468.nxml--Human
Caption: proteins can be found. A search in the human genome revealed 38 DEAD-box proteins (**Table 1**)  A tentative assignment of yeast and human DEAD-box protein subfamiliesDDX1DDX2ADDX2BDDX3YDDX3XDDX4DDX5DDX17DDX6DDX10DDX18DDX19ADDX19BDDX25DDX20DDX21DDX50DDX23DDX24DDX27DDX28DDX31DDX39BAT1DDX41DDX42DDX43DDX53DDX46DDX47DDX48DDX49DDX51DDX52DDX54DDX55DDX56DDX59—
Genes (37): DDX1, DDX10, DDX17, DDX18, DDX19A, DDX19B, DDX20, DDX21, DDX23, DDX24, DDX25, DDX27, DDX28, DDX31, DDX39A, DDX3X, DDX3Y, DDX4, DDX41, DDX42, DDX43, DDX46, DDX47, DDX49, DDX5, DDX50, DDX51, DDX52, DDX53, DDX54, DDX55, DDX56, DDX59, DDX6, EIF4A1, EIF4A2, EIF4A3
